Paper: PMC4968435
Source: Rummagene, which extracts columns of genes from supplementary tables. Genes are given as human symbols even where the study used another organism, and not in the table's order.

Column: 12263_2016_530_MOESM1_ESM.xlsx-Sheet1-Supplemental_Table_S1_Significant_changed_gene_transcripts_p_0_05_between_the_oxFO_and_FO_groups_determined_by_a_moderated_t-test_Limma
Genes (298): ACAT2 ACER2 ACKR3 ACSM3 ADCY6 ADGRE3 ADGRG1 AIF1L AIM2 AK4 ALG1 ALKAL2 AMDHD1 ANGEL1 ANK3 ANKRD28 ANO9 AOPEP APTX ARHGAP24 ARHGAP31 ARHGAP39 ARL6 ASTE1 ATAD3C ATP6V0D2 ATRN B3GAT1 B4GALT4 BAMBI BEND7 BLOC1S6 BRD7 BRWD1 C1orf74 C21orf91 CA5B CACYBP CAP2 CARMIL1 CCDC152 CCL3L3 CCNYL1 CCT5 CD160 CD226 CD28 CD40 CD99 CDC14A CDC42SE2 CDCA7L CETN1 CIAO1 CKMT1A CLCC1 CLIP1 CLK1 CMTM7 CNPY4 COG8 CPTP CR1 CST7 CTH CYFIP1 CYP2D7 DBF4 DDIT3 DDIT4 DDX31 DEDD DEF8 DENND5A DMAC2 DNAJC18 DUSP2 DUSP7 DVL1 EID1 ELK3 ENHO ENPP4 ENPP5 EPDR1 EPHA4 EPN2 ERBB3 ERMP1 ESPL1 EVI2B EYA3 FAM184B FAM217B FAM219B FBXL14 FBXL20 FCRL5 FCRLB FDX2 FEZ1 FLAD1 FRRS1 GBE1 GCLM GEN1 GGT7 GK GNL3 GOLGA6L7 GRK6 H4C5 HADHB HELLS HEMK2 HIBADH HMGN3 HMGXB4 HNRNPR HORMAD1 IFT80 IL18R1 ING4 IQGAP3 IRX5 ITPA IVNS1ABP JAG2 KANK3 KATNAL1 KIAA0319L KIF18B KIF23 KLC4 KLHL13 KLRF1 LAMTOR3 LIPN LMTK2 LOC102724197 LPAR5 LRG1 LRRC8D LTA4H MANEAL MAP3K5 MARCHF5 MARCO MBTPS2 MED23 MEI1 MFAP2 MFAP3L MFN1 MLST8 MMAA MMP23B MOCS1 MOSPD1 MPDU1 MPIG6B MRFAP1L1 MSANTD2 MSI2 MT1A MYLK4 NAGLU NCDN NCR3 NCS1 NEK3 NET1 NFATC2IP NFATC3 NGRN NIPA1 NMI NMUR1 NOTCH2 NTS ODF2L OTP PALM PAM PARD6B PAX6 PCDH15 PDLIM5 PEX11G PGP PHLDA3 PHLDB3 PHOSPHO2 PI4K2B PIAS2 PILRB PIMREG PKN3 PLP2 POMGNT2 POP7 PPFIBP1 PPP2R2B PRMT9 PRPS2 PSPH PTGER4 PTPRF PTPRN2 PYHIN1 RAB11FIP2 RAB13 RAB15 RAMP2 RANBP3 RAP2B RASGRP4 RGMA RNF114 RNF4 RNPS1 RPGR RPL11 RPL38 RPL7A RTL8B S1PR5 SAMD3 SAXO6 SEC13 SEMA3B SERINC2 SERINC3 SERPINB4 SERPINB9 SEZ6L2 SGSM1 SH2D1A SKIC3 SLA SLC25A15 SLC25A33 SLC25A45 SLC25A46 SLC27A2 SLC3A2 SLC7A8 SLF1 SMAD5 SPACA9 SPRY2 ST3GAL3 TBX21 TCP1 TEF TENM4 TERF2IP TFG THRA TM9SF1 TMC5 TMEM154 TMEM169 TMEM200A TMEM268 TMSB15B TNFSF14 TP53I11 TP53RK TPI1 TTC5 TXLNG UBA2 UBA52 UBE2W UQCC3 USP3 UST VAV1 VEGFB VNN2 WDR24 WDR5B WDR76 ZBTB32 ZDHHC20 ZNF200 ZNF202 ZNF428 ZNF485 ZNF566 ZNF583 ZNF669 ZNF696 ZNF93 ZSCAN25 ZWILCH ZXDB

Column: 12263_2016_Article_530.nxml--Unnamed_0
Caption: comparing the transcript level at 7 weeks to the level at baseline. In total, 3**4**  Significantly changed gene transcripts identified with Limma (FDR q value < 0.1) within the oxFO or FO group after 7 weeks of interventionGeneCD55SNORD13VNN2SNORA12RSBN1LLOC80054POLR1DSERPINB9RAB11FIP2SNORD12CBAK1
Genes (7): BAK1 CD55 POLR1D RAB11FIP2 RSBN1L SERPINB9 VNN2
